Paper: PMC4713840
Gene lists read by software from the paper's tables and supplementary files (Rummagene). Names were converted to human gene symbols, whatever the organism studied; row order is not kept.

Column: fvets-02-00082.nxml--Site_of_collection_mean_of_cells
Genes (6): CD14 THY1 CD44 CD34 PTPRC ALCAM
